Gene lists read by software from the paper's tables and supplementary files (Rummagene). Names were converted to human gene symbols, whatever the organism studied; row order is not kept.

Genes (9): BCL2, CCND1, COL1A1, ESR1, HMGA2, IGF1, IGF1R, PGR, VEGFA
Column: 41598_2020_62158_MOESM1_ESM.docx-1-Gene_Name
Caption: and position the tissue slice at the air/liquid interface enabling efficient oxygenation (Supplementary Figure **S1**)  Supplemetary Information

Paper: PMC7090073
